Source: Rummagene, which extracts columns of genes from supplementary tables. Genes are given as human symbols even where the study used another organism, and not in the table's order.

Genes (143): ABCA1 ACE ACOT2 ACOT7 ACOXL ACVR1B ADAM10 ADAR ADGRB2 AKT1 AOX1 APBB2 ARHGAP45 ARHGEF4 ARL6IP5 ATP1A1 ATP6V0A1 ATP6V0C BANK1 BBC3 BID CALM1 CCDC88A CCL25 CCN2 CCND3 CD38 CD7 CDCA7 CHRNA3 CHST11 CLN6 CR2 CRMP1 CTNNA1 DDR1 DEGS1 DNAJA4 DNAJC1 DNAJC9 DPYSL2 DUSP15 E2F2 ECHS1 EFNA3 EMP2 ENG ENPEP FKBP1A FLI1 FXYD5 GFI1 GJA4 GP5 GPER1 GPM6A GPX1 GPX4 H2AC1 H2BC14 H3C12 H4C2 H4C5 HBZ HMOX1 HSPA1B HSPA8 IRAK3 JAM2 KCNJ4 KLHL20 LCK LHCGR LMNA LTB MADD MALT1 MAP2K3 MAPK13 MGAT5B MKS1 MLXIP MMP11 MPP2 MTHFS MX1 NCKIPSD NCOA7 NEIL1 NFKBIA NID2 NINJ1 NRP2 NT5C2 OPRM1 ORMDL3 PAG1 PARP14 PIM3 PKN1 PLAUR PLXNB1 PLXND1 POMC PPP1CA PPP2R1A PRKCH PSMA6 PTPN6 RBL1 RCAN1 RCSD1 RERE RESP18 RETREG1 RGMA RPS3 SDC2 SLC12A6 SMAD2 SMG1 SMIM3 SPG11 ST3GAL3 STIM2 STK3 STX17 SUPT4H1 SYK TCL1A TGFB1I1 TIFA TNFRSF13C TP73 TRAF5 TRAF7 TUBA8 TUBB UBC UBE2J1 UTS2B WWOX ZFYVE27
Column: pone.0187422.s007.xlsx-Arkusz2-Unnamed_3
Caption: lymphoma, Lymphoid leukemia NOS, lymphatic diseases, general leukemia or B-Cell leukemia (Table 6 and **S7 Appendix**)  Disease phenotypes enriched by genes with hypomethylated CpG sites in leukemia samples across genome (promoters and gene bodies).(XLSX)  Click here for additional data file

Genes (140): ABCA1 ACE ACOT2 ACOT7 ACOXL ACVR1B ADAM10 ADAR ADGRB2 AKT1 AOX1 APBB2 ARHGAP45 ARHGEF4 ARL6IP5 ATP1A1 ATP6V0A1 ATP6V0C BANK1 BBC3 BID CALM1 CCDC88A CCL25 CCN2 CCND3 CD38 CD7 CDCA7 CHRNA3 CHST11 CLN6 CR2 CRMP1 CTNNA1 DDR1 DEGS1 DNAJA4 DNAJC1 DNAJC9 DPYSL2 DUSP15 E2F2 ECHS1 EMP2 ENG ENPEP FKBP1A FLI1 FXYD5 GFI1 GJA4 GP5 GPER1 GPM6A GPX1 GPX4 H2AC1 H3C12 HBZ HMOX1 HSPA1B HSPA8 IRAK3 JAM2 KCNJ4 KLHL20 LCK LHCGR LMNA LTB MADD MALT1 MAP2K3 MAPK13 MGAT5B MKS1 MLXIP MMP11 MPP2 MTHFS MX1 NCKIPSD NCOA7 NEIL1 NFKBIA NID2 NINJ1 NRP2 NT5C2 OPRM1 ORMDL3 PAG1 PARP14 PIM3 PKN1 PLAUR PLXNB1 PLXND1 POMC PPP1CA PPP2R1A PRKCH PSMA6 PTPN6 RBL1 RCAN1 RCSD1 RERE RESP18 RETREG1 RGMA RPS3 SDC2 SEPTIN9 SLC12A6 SMAD2 SMG1 SMIM3 SPG11 ST3GAL3 STIM2 STK3 STX17 SUPT4H1 SYK TCL1A TGFB1I1 TIFA TNFRSF13C TP73 TRAF5 TRAF7 TUBA8 TUBB UBC UBE2J1 UTS2B WWOX ZFYVE27
Column: pone.0187422.s007.xlsx-Arkusz2-Unnamed_5

Genes (6): ADAMTS20 CCDC112 DIP2B MBP NGFR PSMF1
Column: pone.0187422.s003.xlsx-mydmp-gene
Caption: gene bodies. The list of DM sites between HRG and SRG/IRG is presented in **S3 Appendix**  A list of CpG sites differentially methylated between HRG and SRG/IRG leukemia patients.(XLSX)  Click here for additional data file

Genes (242): ABR ACOT12 ACOXL ADAMTS13 ADGRD1 ADGRG1 ANKRD50 AP2A2 ARHGAP10 ARHGAP22 ARHGAP44 ARHGEF10 ARK2C ASAP2 ASPH ATAD3C ATP10A ATP2B4 ATP6V0A4 ATXN1 BCAT1 BRD8 C14orf93 C16orf89 CADPS CASP14 CBFA2T3 CCDC150 CCDC60 CDH13 CDH4 CEP164 CFI CHST15 CHST6 CIAO3 CIMIP2C CLCN7 CMYA5 COL4A2 COL5A1 COL6A3 COLGALT2 CPNE2 CSNK1G3 CTTN CUEDC1 CUL1 CUX1 CYB5R3 CYRIB DAB1 DDB2 DDI2 DEF8 DEFB127 DENND2A DENND3 DIP2C DLGAP2 DNAJC22 EFCC1 EHD1 EMB EMC2 EMILIN1 EPS8L3 ERAP2 ETV7 EXD3 EXT1 FAM13A FAM168A FAM20A FAM3D FAN1 FBLN7 FBXL4 FGFRL1 FRMD1 GABBR2 GLI2 GMDS GPR160 GPR17 GRID2 HCN3 HDAC4 HDDC2 HLA-DRA HS3ST3B1 IDI1 IER3 IFT172 ITGB6 ITPRID1 JAKMIP3 JMY KANK1 KDM2B KIF26B KLC2 KLF11 KNDC1 KRT20 KRTAP20-1 LEF1 LEPR LIMK1 LIPC LIPJ LRP8 LYPLA2 MAD1L1 MAP3K7CL MARCHF4 MAST4 MED15 MET MGMT MIB1 MINDY3 MOB3B MORN1 MREG MTHFD2L MTX3 MYCT1 MYOCD MYOG MYT1L NCK1 NCMAP NEK11 NINL NLRP2 NMNAT2 NOL10 NPPA NPY NRDC NT5DC3 NTN1 NUBPL OSBPL10 PALLD PARD3 PDE4C PDE6A PGLS PGLYRP2 PIEZO1 PIEZO2 PIK3C3 PIP5K1C PLCB1 PLCH2 PLEKHA7 PM20D2 POT1 POU6F2 PPFIBP1 PPP2R2C PPP2R2D PRKCZ PTPRH PTPRN2 QSOX2 RAB28 RADIL RARB RBMXL2 RETN RFX8 RGS6 RNF186 RNF212 RNGTT RPP14 RPTOR SAMD3 SCARA5 SCG3 SCHIP1 SDHAF3 SEC24A SEH1L SEMA4A SEPTIN9 SETBP1 SGTA SH3GLB2 SIX5 SLC24A3 SLC25A48 SLC35A1 SLC37A1 SLC38A12 SLC44A2 SLC7A1 SMCO4 SMYD3 SNCAIP SNTB1 SNTG2 SPG11 SPICE1 SPON1 ST6GAL1 STK32C SULT4A1 SYNDIG1 SYNE1 SYNE2 TCF7 TET2 TF TGFBI TMEM132D TMEM258 TPK1 TRAPPC12 TRAPPC9 TRIM27 UBA6 UBAP2 UBE3B ULK2 USP4 VANGL2 WDR27 WDR35 WNT16 WRAP73 WWOX XRCC1 XXYLT1 YTHDC2 ZC3H12C ZNF425 ZNF512 ZNF530
Column: pone.0187422.s005.xlsx-500_sites-gene
Caption: list of probes used to distinguish the genetic BCP ALL subtypes are presented in **S5 Appendix**  The list of 500 probes with the highest differences in methylation level among genetic subtypes and remaining BCP ALL patients.(XLSX)  Click here for additional data file

Genes (1877): ABAT ABCA2 ABCA4 ABCB4 ABCC5 ABHD17C ABHD3 ABHD6 ABI1 ABI2 ABI3BP ABLIM1 ABLIM2 ABTB2 ABTB3 ACAD10 ACAP2 ACKR3 ACOT7 ACOX3 ACSF3 ACSS1 ACSS2 ACVR1 ACVR1B ACVR1C ACVR2A ACYP2 ADAM17 ADAM22 ADAMTS12 ADAMTS14 ADAMTS9 ADAMTSL1 ADAMTSL2 ADARB1 ADARB2 ADCK1 ADCY3 ADCY5 ADD1 ADD2 ADD3 ADGRA3 ADGRD1 ADGRE2 ADGRF1 ADGRV1 ADIPOQ ADNP ADORA1 ADORA2A ADORA2B ADPRH ADRA1D ADRB1 AFDN AFF1 AFG2A AGAP2 AGFG1 AGO2 AHDC1 AHI1 AHNAK AIF1L AK3 AK7 AKAP12 AKAP13 AKAP19 AKAP6 AKAP7 ALCAM ALDH5A1 ALG6 ALKBH8 ALOX5 ALPK1 AMDHD1 AMDHD2 ANAPC13 ANGPTL4 ANGPTL5 ANK2 ANKH ANKLE2 ANKRD11 ANKRD18B ANKRD24 ANKRD29 ANKRD33B ANKRD44 ANKRD50 ANKS1A ANKS1B ANO1 ANO6 ANP32B ANTXR2 ANXA11 ANXA2 AOPEP APBA2 APBB1 APBB1IP APBB2 APC2 APOBEC2 APOBEC3A_B APP ARAP1 ARAP2 AREL1 ARGLU1 ARHGAP17 ARHGAP20 ARHGAP21 ARHGAP22 ARHGAP24 ARHGAP42 ARHGAP45 ARHGEF10 ARHGEF12 ARHGEF17 ARHGEF18 ARHGEF38 ARID1A ARID1B ARID3A ARID3C ARL11 ARL6IP6 ARMC9 ARPP21 ARSA ARSB ARSG ASAP1 ASAP2 ASB4 ASCL2 ASF1A ASIC2 ASNS ASPHD1 ATG10 ATG4D ATM ATP11A ATP12A ATP4B ATP6V1H ATP8B3 ATXN1 AUTS2 AXIN2 AXL B2M B3GNT2 B4GALNT1 B4GALT3 B4GALT5 B4GALT6 BACH2 BAHCC1 BARD1 BARX2 BBS5 BBS9 BCAR3 BCAS1 BCAS4 BCAT1 BCL11A BCL11B BCL2A1 BCL2L11 BCL3 BCL9 BCL9L BCLAF1 BEGAIN BEND3 BEND6 BEST3 BGLAP BICD1 BIN1 BIN2 BIRC7 BMAL1 BMERB1 BMP2 BMP4 BMP8A BNC2 BNIP5 BOC BPI BPIFB3 BRD4 BRINP2 BRINP3 BSX BTBD6 BTG1 C10orf71 C11orf21 C11orf52 C12orf43 C14orf132 C14orf180 C19orf12 C1orf21 C3orf38 C4BPB C5 C9orf40 C9orf50 CA11 CAB39 CABYR CACNA1A CACNA1C CACNA1I CACNB2 CACNG3 CADM4 CALD1 CALM3 CALML5 CALN1 CAMK1 CAMK1D CAMK2B CAMK4 CAMTA1 CAP2 CAPN2 CAPN9 CAPS2 CARD8 CASR CATSPERD CATSPERE CATSPERG CAV2 CAVIN2 CBFA2T3 CBLL1 CC2D2A CCDC102B CCDC106 CCDC12 CCDC136 CCDC14 CCDC146 CCDC149 CCDC33 CCDC38 CCDC40 CCDC60 CCDC85C CCDC88C CCK CCNA1 CCNY CD200 CD247 CD44 CD79A CD81 CDC25B CDC42 CDC42BPB CDC42BPG CDCA4 CDCA7 CDCA7L CDH22 CDH4 CDHR3 CDK14 CDK5R2 CDK6 CDKAL1 CDKL2 CDR2L CECR2 CELF1 CELSR1 CELSR3 CEP250 CEP57 CEP68 CEP83 CES3 CFAP20DC CFAP299 CFAP43 CFAP44 CFAP58 CFAP74 CFTR CGRRF1 CHAF1B CHCHD7 CHD1 CHD6 CHD7 CHGB CHL1 CHLSN CHN2 CHRNA5 CHRNA6 CHRNB2 CHST10 CHST11 CHST15 CHTF8 CIAO3 CIB1 CIB4 CIITA CILK1 CIMIP6 CIROZ CLDN10 CLDN16 CLEC2D CLIC5 CLIP2 CLIP4 CLMN CLMP CLN8 CLPB CLPS CLPTM1L CLSTN1 CLU CLUL1 CMIP CMKLR1 CMPK2 CMTM1 CMTM4 CMTM7 CNOT4 CNPY1 CNR2 CNST CNTNAP2 CNTNAP5 COL11A2 COL12A1 COL14A1 COL16A1 COL22A1 COL2A1 COL4A2 COL8A2 COLEC12 COMMD10 COMMD9 CORIN CPA4 CPEB3 CPED1 CPNE2 CPQ CPS1 CPT1A CRACDL CREB1 CRH CRHR2 CRIP2 CRKL CRTC1 CRYBA2 CRYBB3 CSF3R CSMD2 CST7 CSTF3 CSTPP1 CTBP2 CTDP1 CTIF CTNND1 CTTN CUX1 CUX2 CXCR5 CYFIP1 CYGB CYP19A1 CYP2W1 CYYR1 DAB1 DAB2IP DAO DAP DAPK2 DCBLD1 DCC DCN DDC DEAF1 DEF8 DENND1B DENND3 DENND5A DEPTOR DERL1 DEXI DGAT1 DGKG DGKH DGKI DHCR7 DHDDS DHRS12 DICER1 DIDO1 DIP2A DIP2C DIS3L2 DISP2 DLEC1 DLG2 DLGAP1 DLGAP2 DLST DMAP1 DMRT2 DNAAF4 DNAH12 DNAJB6 DNAJC14 DNER DNMBP DOCK4 DOCK6 DOK1 DPF3 DPP10 DPP4 DPYSL2 DPYSL4 DRAM1 DRAXIN DRC4 DRD5 DSC2 DSC3 DSCAM DSCAML1 DST DTNB DUOX1 DUS1L DUSP23 DUSP5 DYM DYNC2H1 DYNC2I1 DYNLT2B DYNLT5 DYRK1A DYRK3 DYSF E2F6 EAF1 EBF3 ECE2 ECEL1 ECT2L EEFSEC EFNB2 EGLN3 EGR3 EGR4 EHD1 EHF EHMT2 EIF2AK2 EIF2AK3 EIF4H EIPR1 ELAPOR1 ELAVL2 ELF1 ELMOD1 ELOVL6 EMC2 EML2 ENAH ENOX1 ENPP4 EPB41L4A EPB41L5 EPHA4 EPHB2 EPN2 EPN3 EPOR EPS15L1 EPS8 ERBIN ERC1 ERFE ERGIC1 ERI3 ERICH1 ESD ESRP1 ESRRB ETS1 ETS2 ETV2 ETV5 ETV7 EVI5L EVL EVX1 EXOC1 EXOC2 EXOC3L4 FAAH FADS3 FAIM2 FAM107B FAM110B FAM110D FAM111A FAM120A FAM124A FAM168B FAM171A1 FAM174B FAM174C FAM204A FAM20C FAM53B FAM76A FAM78B FAM81A FANCC FARP1 FARS2 FBN2 FBXL13 FBXL15 FBXL17 FBXW11 FBXW7 FBXW8 FCHSD2 FCRLB FEM1C FERMT2 FEZ1 FFAR3 FGD6 FGF2 FGF3 FGFR1 FGFR2 FHIT FHL5 FKBP14 FKBP1A FLNB FLOT2 FMN1 FMN2 FN1 FNBP1L FNDC8 FOSL2 FOXK1 FOXO1 FOXP1 FRAS1 FREM1 FRK FRMD1 FRRS1 FSTL1 FSTL4 FTCDNL1 FXYD6 FYB1 FYTTD1 FZD8 GAB1 GABBR1 GABRA4 GABRG3 GABRR2 GAD2 GALNT10 GALNT13 GALNT16 GALNT17 GALNT2 GALNT3 GALNT7 GALNTL6 GARIN1B GAS7 GATAD2A GBE1 GBX1 GCLC GCSAML GDNF GFAP GFI1 GFOD1 GFRA1 GFUS GHR GJA4 GLB1 GLG1 GLI3 GLIPR1L1 GLIS3 GLP2R GLTP GMCL1 GNA13 GNAI2 GNAS GNB1 GNB3 GNG11 GNG2 GNG4 GNG7 GNPTAB GNS GOLIM4 GOT1L1 GP5 GP6 GPANK1 GPATCH2L GPBP1 GPC2 GPC5 GPC6 GPD1L GPM6A GPR153 GPR155 GPR160 GPR17 GPR35 GPR37 GPR37L1 GPR6 GPR88 GPX5 GRB10 GREB1 GRHL3 GRIA1 GRID2IP GRIK4 GRIN2D GRK3 GRK5 GRK7 GRM1 GRM8 GSTA4 GSX2 GTF2F2 GTF2IRD1 GTF3C6 GUK1 GULP1 GZF1 H3C6 H4C2 HABP4 HAP1 HAPSTR1 HAS2 HAVCR1 HDAC2 HDAC4 HDAC9 HECTD1 HECW2 HELQ HELZ2 HERC2 HES1 HES5 HEY2 HHAT HIBADH HIC1 HIP1 HIVEP1 HJV HLA-DMA HLA-DOA HLA-DOB HLA-DPB1 HLA-DQA2 HLA-DRA HLA-E HLCS HNRNPA1L2 HOOK3 HOPX HORMAD2 HOXC10 HOXC4 HPS4 HR HRAS HRH1 HRH3 HS2ST1 HS3ST2 HSF2BP HSPA4 HSPBAP1 HTT HYKK IBTK ICA1 ICA1L IDH2 IDI1 IFFO1 IFI27L2 IFNLR1 IFT38 IFT54 IFT81 IGF2BP1 IKZF1 IL10RA IL12RB1 IL12RB2 IL17D IL1RAP IL20RB IL22RA2 IL6R IL6ST ILF3 ILRUN IMMP2L INA ING5 INO80D INPP5F INSL3 INSM1 INSR IP6K2 IQCF6 IQCK IQSEC1 IRF4 IRS1 IRS2 ISG20 ITCH ITFG1 ITGA8 ITGAX ITGB1BP1 ITGB3BP ITGB5 ITGB8 ITPR1 ITPRIPL2 ITSN2 JAK1 JAK3 JAKMIP1 JMJD1C JMY JPH2 KALRN KANK3 KASH5 KAT6B KATNB1 KATNIP KAZN KCNA2 KCNAB2 KCNC3 KCNE3 KCNG1 KCNH5 KCNH7 KCNIP3 KCNJ13 KCNJ16 KCNJ3 KCNK12 KCNK13 KCNN1 KCNQ1 KCTD1 KCTD15 KCTD2 KDF1 KDM2B KDM4C KHDRBS1 KIAA1217 KIAA1549 KIAA1671 KIF11 KIF13B KIF25 KIF26B KIRREL1 KIRREL3 KLF12 KLF7 KLF9 KLHDC3 KLHDC8A KLHL11 KLHL12 KLHL22 KLHL29 KLHL36 KLHL6 KMT2C KRT12 KRT3 KRT4 KRT7 KRT8 LACTB LAMA1 LAMA3 LAMA4 LAMB4 LAPTM4A LASP1 LAYN LBX2 LCLAT1 LCMT2 LDB1 LDB2 LDHC LDLR LDLRAD3 LDLRAD4 LETM1 LGALS8 LGR5 LHX6 LHX8 LILRB4 LIMK1 LIMS2 LINGO1 LMNTD1 LMTK1 LMX1B LONRF1 LOXHD1 LOXL3 LPAR1 LPAR3 LPIN1 LPL LPXN LRATD2 LRBA LRFN3 LRFN5 LRIF1 LRP1B LRP8 LRRC24 LRRC32 LRRC39 LRRC4 LRRC8C LRRN2 LSMEM1 LTB4R LURAP1L LVRN LYRM1 MACF1 MAD1L1 MAGEF1 MAGI2 MAML1 MAN2A1 MANBAL MAP1S MAP3K11 MAP3K4 MAP3K7CL MAP3K8 MAP4 MAP4K3 MAP4K4 MAP6 MAP9 MAPK8IP3 MAPK9 MAPKBP1 MARCHF4 MARCO MATK MB21D2 MBNL2 MBOAT1 MBP MCAT MCC MCF2L MCM2 MCTP1 MCTP2 MDC1 MDGA2 MEF2C MEGF11 MEGF6 MEIS3 MET METAP1 METTL22 METTL8 MEX3C MEX3D MFAP2 MGAT4C MGLL MGMT MGRN1 MIB1 MICALL2 MINDY1 MINDY3 MINPP1 MITF MKLN1 MLIP MMP15 MMP19 MMP9 MMS19 MOB1A MOB1B MOB3A MOB3B MON1A MORC1 MORF4L1 MOXD1 MPP2 MPPED2 MPRIP MPZL3 MRGBP MRNIP MRPL39 MRPS15 MRPS27 MRPS9 MRTFB MS4A13 MSH3 MSS51 MT1F MT1G MTCL1 MTF2 MTHFD1 MTHFD1L MTMR12 MTURN MTX3 MVB12B MYADM MYCT1 MYH11 MYLK MYLK2 MYO10 MYO16 MYO18B MYO1B MYO1E MYO5C MYO7B MYOCD MYOG MYOM3 MYT1L N4BP1 NAB1 NANS NARS2 NAT16 NCALD NCAM2 NCBP2 NCK1 NCK2 NCKAP5 NCS1 NDC1 NDE1 NDFIP1 NDNF NDST3 NDUFAF2 NEB NEBL NEDD9 NEK11 NEK6 NELL1 NEURL1B NFATC1 NFE2 NFE2L2 NFIC NFKBIL1 NHERF1 NHSL1 NIBAN1 NIPAL2 NKX2-6 NLK NLRC3 NLRP12 NME6 NOL10 NOVA1 NPAS3 NPHP4 NPPB NPR1 NPR3 NPTX1 NR3C2 NR4A3 NRG1 NRGN NRP1 NRXN2 NRXN3 NSD3 NSF NSMAF NSMCE2 NSUN2 NT5C2 NT5C3A NTM NTRK2 NUAK2 NUDT19 NUP205 NUP210 NUP98 NWD1 OCA2 OGFOD2 OLFML1 OLIG1 OPN3 OPRPN OPTC OR1L3 OR1L6 OR2L13 OR4K2 ORAI2 OSBP2 OSBPL10 OSBPL1A OSBPL5 OSBPL9 OTOP1 OVCH2 OVOL2 P2RX5 PABPC1L PACS1 PACSIN1 PADI2 PADI6 PAFAH1B1 PAG1 PAIP2B PALD1 PALLD PALM2AKAP2 PAMR1 PAPOLA PAPPA2 PAQR3 PARD3 PARP11 PAX5 PAX6 PBLD PCCA PCDH9 PCDHA4 PCDHA6 PCDHB10 PCGF3 PCLO PCMT1 PCSK5 PCSK6 PCTP PDE2A PDE6A PDE7B PDGFA PDGFB PDGFC PDPK1 PDX1 PDZRN3 PEBP4 PEG3 PELI1 PELI2 PEMT PER2 PEX5 PEX5L PFDN6 PFKM PFKP PGAM5 PGBD2 PGBD5 PGCKA1 PGLYRP2 PHACTR1 PHACTR2 PHACTR3 PHAX PHF14 PHF2 PHKB PHLDA2 PHLDB2 PHLPP1 PHYHD1 PI4K2B PIBF1 PICALM PID1 PIK3C3 PIK3CG PIK3R1 PIP5K1C PISD PITPNC1 PITRM1 PITX3 PIWIL2 PKD2 PKIB PKN1 PKNOX2 PLA1A PLA2G4D PLA2G6 PLCB1 PLCB4 PLD2 PLEC PLEKHA2 PLEKHA8 PLEKHB1 PLEKHF2 PLEKHG5 PLEKHM3 PLIN3 PLXNA2 PM20D2 PMF1 PNISR POLE POLH POMP POU2F1 POU6F1 POU6F2 PPARA PPP1R10 PPP1R13B PPP1R21 PPP2CB PPP2R2A PPP2R5E PPP3R1 PPWD1 PRDM11 PRDM16 PRDM2 PREB PRELID3A PREX1 PRIMA1 PRKAG2 PRKAR1B PRKCA PRKCB PRKCQ PRKD2 PRKN PRLR PRMT8 PRODH2 PROM1 PRR15 PRR5L PRRG4 PRRX2 PRSS1 PRSS3 PRTFDC1 PSAT1 PSKH2 PSMB8 PSMB9 PSME4 PTDSS1 PTDSS2 PTEN PTGER4 PTGES3 PTGFRN PTH1R PTK2 PTPN14 PTPN2 PTPN21 PTPRB PTPRK PTPRN2 PTPRO PTPRZ1 PUM1 PUM2 PWP1 PXMP2 PXT1 PYROXD2 QSOX1 QTGAL QTMAN RAB14 RAB32 RAB7A RAB8A RAB8B RAD21L1 RAD9B RAG1 RAG2 RALBP1 RALGDS RALGPS1 RANBP3 RAP1B RAPGEF2 RARA RASGEF1C RASGRP4 RASSF3 RASSF6 RBFOX1 RBM20 RBM33 RBM4 RBM4B RBM5 RBMS1 RCAN2 RCN3 RCOR1 RCSD1 RD3 REPS1 RERGL RETN RFC2 RFX2 RFX8 RGCC RGMA RGS10 RGS6 RIC1 RIMKLA RIMKLB RIMS2 RIOK3 RIOX2 RIPOR2 RNASE2 RNASEH1 RNF10 RNF149 RNF150 RNF217 RNF31 RNF44 RNFT2 ROBO3 ROCK2 RORA ROS1 RPL13 RPL31 RPP38 RPS6KA2 RPTOR RRAS2 RRM2B RRP1 RSBN1L RSPH14 RTN4R RUBCNL RUFY1 RUNDC3A RUNDC3B RXRA RYR1 RYR2 S100A10 S100A11 SAA1 SACK1A SACK1D SAMD3 SAMSN1 SAP30 SAXO1 SBK1 SBNO2 SCAMP3 SCARB1 SCD SCGB2A1 SCML4 SCN1A SCN2B SCN4B SCNN1G SCRT2 SCUBE2 SCUBE3 SDCCAG8 SDK1 SDK2 SEC16B SEC23IP SEMA3C SEMA3D SEMA4F SEMA6A SEPTIN9 SERGEF SERPINA3 SESN1 SESN2 SETBP1 SETD3 SETDB2 SEZ6 SEZ6L2 SFI1 SFMBT1 SFXN2 SFXN5 SGCZ SGPP2 SH2D5 SH3BP2 SH3BP5 SH3GLB1 SH3GLB2 SH3PXD2B SH3RF1 SH3RF3 SHANK2 SHC4 SHISA3 SHISA9 SHISAL1 SHLD1 SHOC1 SHOC2 SHPRH SHROOM3 SHTN1 SIAH1 SIAH2 SIAH3 SIDT1 SIGLEC15 SIK3 SIPA1L1 SIPA1L3 SIRPB1 SIRPD SIRT2 SIX1 SKA2 SKAP1 SLAMF8 SLC12A5 SLC12A6 SLC12A8 SLC13A3 SLC17A6 SLC18A2 SLC19A2 SLC1A3 SLC20A2 SLC22A14 SLC22A17 SLC22A4 SLC24A2 SLC25A18 SLC25A33 SLC29A3 SLC2A1 SLC2A11 SLC2A9 SLC30A10 SLC35B3 SLC35D4 SLC36A1 SLC37A1 SLC39A14 SLC39A4 SLC41A3 SLC43A1 SLC44A3 SLC49A3 SLC4A3 SLC4A8 SLC51A SLC5A10 SLC5A6 SLC66A2 SLC6A20 SLC6A6 SLC75A1 SLC7A11 SLC7A5 SLC8A2 SLC8A3 SLC8B1 SLCO2A1 SLCO3A1 SLCO4C1 SLCO5A1 SLFN12 SMAD1 SMAD3 SMAD6 SMAP2 SMARCA2 SMARCA4 SMARCC1 SMIM35 SMPD3 SMR3A SMTN SMYD3 SND1 SNF8 SNRNP35 SNTB1 SNTG2 SNX14 SNX25 SNX29 SNX5 SNX8 SOAT2 SOFU1 SORBS2 SOX13 SOX5 SOX8 SP3 SP4 SPACA9 SPACDR SPART SPATA17 SPATS2L SPECC1 SPEG SPHK2 SPICE1 SPIDR SPIN1 SPMIP11 SPMIP3 SPNS1 SPON1 SPOP SPSB4 SPTBN1 SQSTM1 SRCAP SRCIN1 SRD5A1 SRM SRRM2 SRSF11 SRSF3 SRSF4 SSBP3 SSH2 SSTR3 ST3GAL4 ST3GAL5 ST6GAL1 ST6GALNAC3 ST6GALNAC5 STAC2 STAMBPL1 STARD13 STARD3NL STAT5B STBD1 STK24 STK32B STK32C STOM STPG2 STUM STX16 STX19 STX8 STYK1 SUDS3 SUFU SUGP1 SULF1 SULT1E1 SUSD6 SV2B SYK SYMPK SYN3 SYNDIG1 SYNJ2 SYNM SYT1 SYT11 SYT12 SYT17 SYT2 SYT6 SYT7 SYT9 SYTL2 TADA3 TAF1B TAF4 TAF4B TAFA1 TAFA5 TAGLN3 TANGO2 TAOK3 TARBP1 TASOR2 TBC1D10A TBC1D16 TBC1D5 TBC1D8 TBC1D9 TBCD TBL1XR1 TBX21 TBX5 TCF12 TCF23 TCF7 TCFL5 TCHH TCL1A TCN1 TDRKH TEAD1 TEAD2 TEAD4 TEN1 TENM4 TENT5B TENT5C TERF2 TESC TET1 TEX19 TEX9 TFR2 TG TGFB2 TGFBR2 TGIF2 TH THADA THAP10 THAP4 THBS4 THEMIS THOC5 THRA THRAP3 THRSP TIAM1 TIMD4 TK2 TLDC2 TLR4 TLX1 TM4SF19 TM6SF1 TM9SF2 TM9SF3 TMBIM4 TMCC2 TMED6 TMEM120B TMEM150B TMEM163 TMEM165 TMEM181 TMEM205 TMEM229B TMEM233 TMEM243 TMEM263 TMEM51 TMEM63C TMEM67 TMPO TMPRSS13 TMPRSS9 TMTC2 TNF TNFRSF10B TNFRSF10C TNFRSF12A TNFRSF21 TNFRSF8 TNFRSF9 TNIK TNK1 TNNI1 TNNT2 TNRC6B TNRC6C TNS1 TOPAZ1 TOX TOX2 TP53INP1 TP63 TPBGL TPRA1 TPST2 TRAF5 TRAPPC12 TRAPPC6A TRAT1 TREML1 TREML4 TRIB2 TRIL TRIM14 TRIM24 TRIM26 TRIM37 TRIM41 TRIM44 TRIM58 TRIM71 TRIO TRIP4 TRMT5 TRMT9B TRNP1 TRPC1 TRPC4 TRPM1 TRPM2 TRPM4 TRPV2 TSC2 TSHZ3 TSPAN5 TSPAN9 TSPO TTC19 TTC21A TTC23 TTC39A TTC7A TTLL11 TTLL12 TTLL5 TTLL6 TTLL8 TUBA4A TUBA4B TUBB3 TUFT1 TUSC3 TXLNB TYRP1 UBALD2 UBAP2 UBASH3B UBE2D3 UBE2E2 UBE2R2 UBE3A UBR1 UBR5 UBTD2 UHRF1 ULK2 UMAD1 UNC13C URI1 USP1 USP28 USP34 USP48 USP7 UTRN VANGL1 VASH2 VAV1 VAX2 VCL VENTX VEZT VGLL4 VIM VOPP1 VPS13D VPS26C VPS53 VPS54 VSIG8 VSIR VWA5B2 VWA8 WASF2 WASHC5 WBP1L WDCP WDFY4 WDR27 WDR7 WDR70 WDR73 WDR81 WDR89 WIPI1 WNK2 WNT3 WNT4 WNT5B WNT6 WNT7A WNT7B WNT9A WWOX WWP2 WWTR1 XDH XIRP1 XIRP2 XKR6 XPO4 XYLT1 YAP1 YBX2 YBX3 YIPF1 YJEFN3 YTHDC1 ZBTB14 ZBTB32 ZBTB4 ZBTB43 ZC3H12C ZC3H12D ZCCHC14 ZCCHC2 ZDHHC1 ZDHHC18 ZDHHC3 ZFAND3 ZFAT ZFP41 ZFR ZFYVE16 ZFYVE28 ZFYVE9 ZIC4 ZIM2 ZKSCAN5 ZMYM2 ZMYND11 ZNF148 ZNF175 ZNF254 ZNF263 ZNF268 ZNF287 ZNF304 ZNF311 ZNF317 ZNF341 ZNF423 ZNF462 ZNF568 ZNF592 ZNF608 ZNF641 ZNF644 ZNF681 ZNF704 ZNF710 ZNF718 ZNF766 ZNF804B ZNF827 ZNF831 ZNF837 ZNF875 ZNRF1 ZNRF3 ZSWIM2 ZSWIM6 ZZZ3
Column: pone.0187422.s004.xlsx-ETV6-RUNX1-gene
Caption: list of DM probes along with their annotation and associated genes is presented in **S4 Appendix**  The list of probes differentially methylated between genetic subtypes and remaining BCP ALL patients, along with their annotation and associated genes.(XLSX)  Click here for additional data file

Paper: PMC5695275 (part 1 of 2)
